Source: Rummagene, which extracts columns of genes from supplementary tables. Genes are given as human symbols even where the study used another organism, and not in the table's order.

Genes (52): ADAM28, CREB5, ABCG2, ABHD3, AIF1, ABCB4, CD274, CDH5, B3GAT1, ANP32B, GIPR, ATM, APOE, ADRM1, ASGR2, ACTN4, APBB2, ASB2, ABAT, AICDA, IL3RA, ABCC4, CYP27A1, ABT1, CCR2, CD70, ADARB1, AIM2, ADCY1, DUSP4, IL17A, HLA-A, ABHD2, CCL13, CCL1, BCL11B, CTLA4, APBA2, ACADM, BTN2A2, CBX6, AQP3, ADAMTS3, ABCD1, FOXP3, AKT3, ALPL, CD22, ACP5, CCL3L1, ACAP1, S1PR5
Column: DataSheet_1.xlsx-Gene_Signature-Unnamed_2
Caption: messenger RNA (mRNA) in the human genome were retrieved from the GENCODE (v19) database (**Supplementary Table 1**)  Click here for additional data file

Genes (47): HLA-B, AHCYL1, ADAM12, CASP3, CFP, CDA, CDK5R1, CCNA2, TAP2, ATF7IP, C1QC, APOD, AQP9, BST1, CXCR5, CSRP2, DDX55, DAB2, CD180, BACH2, CCL17, CD72, AXL, BLVRB, TBX21, AHSA1, CD160, AHNAK, AHI1, ACACB, EBI3, CD101, FOXJ1, BIRC3, ADGRL4, CD2, CD14, CPA3, CCL1, SMCO4, ASF1A, ATG7, TLE5, ADCYAP1, CYBB, APOL3, IL17RA
Column: DataSheet_1.xlsx-Gene_Signature-Unnamed_3
Caption: messenger RNA (mRNA) in the human genome were retrieved from the GENCODE (v19) database (**Supplementary Table 1**)  Click here for additional data file

Genes (51): CCL14, ALDH1B1, ATM, NIBAN3, CD28, ADAM8, ATP9A, APBA2, CALB2, BCAT1, DDX17, IDO1, CD79B, CLEC14A, DYRK2, BST2, CLEC5A, CCR2, ATF2, C2CD4A, CD93, CCL22, PDCD1, BRIP1, ASGR1, CD109, FEZ1, CMA1, ALDH1A2, LPCAT4, CARD9, ADCY9, RORC, CASQ1, IRAG2, C1GALT1C1, CTSW, ARHGAP10, TRMO, HLA-C, GTF3C1, CHST15, DAPK1, BCL11A, LDLRAD4, CD2, ANK1, CAPG, C5orf15, CDKN3, BTN3A2
Column: DataSheet_1.xlsx-Gene_Signature-Unnamed_4
Caption: messenger RNA (mRNA) in the human genome were retrieved from the GENCODE (v19) database (**Supplementary Table 1**)  Click here for additional data file

Genes (50): BCL6, CAT, CDK5R1, CASP8, CDH2, TARP, BST2, LDB2, CDHR1, CD209, B2M, FCRL1, ATP10D, CD86, CCL23, MADD, CEACAM3, CEACAM8, LAMP3, CD3D, AHCYL2, F13A1, ARHGAP8, AQP3, S100A12, CCL3L3, BIRC5, CCL20, DDX17, CD300E, C1orf54, GZMB, FOXP3, C2CD4B, FOSB, CNPY3, RPL37A, DLC1, ALDH3A2, CLCN5, BATF, CTSG, APBB2, BLK, CD1D, CD1A, CCT6B, HIGD1A, DUSP2, CCL7
Column: DataSheet_1.xlsx-Gene_Signature-Unnamed_5
Caption: messenger RNA (mRNA) in the human genome were retrieved from the GENCODE (v19) database (**Supplementary Table 1**)  Click here for additional data file

Genes (50): BLNK, B2M, CHGB, CA2, NOTCH3, CRTAM, ARHGAP15, ECSCR, UPK3A, ALCAM, ITGA4, CDC25C, C3AR1, ATL2, CD37, CDC14A, CD200, TAP1, DCAF12, CD19, CD3E, OAS3, CMA1, EWSR1, DARS1, CD1B, CARD8, IL21R, RRP12, BORA, ALDH9A1, CCL4, FCRL3, CD207, IDH3A, CXCR4, ENPP1, TRD, DNAJC12, CCR3, GNLY, CD163, CCL26, CNPY4, PGGHG, APOBEC3A, FCER1G, BTG3, CREB5, HSD11B1
Column: DataSheet_1.xlsx-Gene_Signature-Unnamed_6
Caption: messenger RNA (mRNA) in the human genome were retrieved from the GENCODE (v19) database (**Supplementary Table 1**)  Click here for additional data file

Genes (50): CCR5, CD28, CRISPLD2, NPR1, FLI1, CASP5, ACTG1, CD3G, GZMA, CLC, CSF2RA, CD3D, BMI1, CDC7, MS4A1, CD1C, TMEM259, B3GALNT1, DOCK9, CREB1, AKR7A3, DUSP6, CPM, FCER1A, FCRL5, MYCT1, CD68, TAP1, CD302, FCGR2A, ALOX15, CHI3L2, L1CAM, DRC2, FCGR3B, GPR183, CCL4, CEP68, TAP2, CCL18, DYNLL1, CD83, CCR9, IL3RA, CD300LB, CPA3, CCL5, MPPED1, BCL2, KIR2DL3
Column: DataSheet_1.xlsx-Gene_Signature-Unnamed_7
Caption: messenger RNA (mRNA) in the human genome were retrieved from the GENCODE (v19) database (**Supplementary Table 1**)  Click here for additional data file

Genes (48): GPRC5C, MAGED1, CNR1, ANXA5, CTSG, AMT, CYSLTR2, FCRL4, FCRLA, CD1E, MMP25, CDC5L, MUC3B, FGF7, BZW2, LIPA, FCN1, CD3E, CCNB1, CRTC2, CD84, TNFRSF17, CTSZ, RHOJ, NR4A3, TAPBP, CSF3R, CD19, GPR137B, CXCL13, DDX50, IFT38, HAUS3, EXOSC9, CD160, FCGR2B, CEACAM3, KIR2DS1, GZMH, CD6, GNAI1, BBS12, GDPD5, ATP5F1B, CD38, PPFIBP2, CD209, CENPF
Column: DataSheet_1.xlsx-Gene_Signature-Unnamed_8
Caption: messenger RNA (mRNA) in the human genome were retrieved from the GENCODE (v19) database (**Supplementary Table 1**)  Click here for additional data file

Genes (45): CD72, LRP1, TRAPPC9, CD55, HDAC9, CREBZF, ATP5MG, CCR7, KIR2DS2, VWF, CAMLG, CD33, CH25H, KLRB1, CHI3L1, ADGRE1, CD70, CXCR6, ST3GAL6, NUCB2, CD3G, FAM111A, ARL1, ATP6V1B2, MYC, BST1, FKBP4, CRTC3, CNR2, FTL, LTK, CXCL1, IL17C, EZH2, HAL, HEY1, CYP4F3, FCGR3A, GRIN1, LAMP3, ELANE, FGF18, FGF2, CD63, CD96
Column: DataSheet_1.xlsx-Gene_Signature-Unnamed_9
Caption: messenger RNA (mRNA) in the human genome were retrieved from the GENCODE (v19) database (**Supplementary Table 1**)  Click here for additional data file

Genes (46): CD36, CD151, FRYL, COL4A1, NRP2, CFLAR, COCH, CFL1, GATA2, CYLD, MEFV, H4C12, EPN2, CLEC10A, FERMT3, TIE1, DYSF, INKA2, GPR18, OFD1, ATP6V1A, CD8A, DHFR, HLA-E, HLA-DQA1, HSPA6, ATIC, DUSP2, CHIT1, GNG7, CD69, CYTH1, CSF2, LRRC42, RUNX2, KLRD1, GIMAP5, GLUD1, PLA2G6, FUT5, GDE1, HDGFL2, DEPDC5, IL17F, EIF1, KIR2DS5
Column: DataSheet_1.xlsx-Gene_Signature-Unnamed_10
Caption: messenger RNA (mRNA) in the human genome were retrieved from the GENCODE (v19) database (**Supplementary Table 1**)  Click here for additional data file

Genes (47): EIF4A1, FZR1, KIR3DL1, GPSM3, BCL2L1, PDE6C, KLRC1, CEBPA, KLRF1, SORL1, DAZAP2, ICA1, NFATC4, ITGA9, CDK5, CMKLR1, CD47, GOLGA8A, GM2A, EVI5, RRAD, CR2, GALC, DOCK9, FCAR, OGT, CD8A, IL34, MARCO, CSF2, PORCN, CSF1R, CLEC5A, ESCO2, KRT86, HVCN1, ITM2A, IL17RC, KDR, FFAR2, CYLD, MICAL3, CD8B, ATP5F1A, HDC, OSBPL1A, DAXX
Column: DataSheet_1.xlsx-Gene_Signature-Unnamed_11
Caption: messenger RNA (mRNA) in the human genome were retrieved from the GENCODE (v19) database (**Supplementary Table 1**)  Click here for additional data file

Genes (45): RNASE3, FCGR3B, MLST8, KCNK5, ICOS, C1QB, DTNB, GUSB, IL10RB, CTNS, PDE4B, PTGDR2, DGKH, CTLA4, CETN3, XCL1, LCK, DAPP1, ADA2, PKD2L2, FPR1, ETS1, MAK, HPGD, MMP12, COL8A2, FUT4, CAPZA1, IL17RE, CD48, CDKN2AIP, ELMO2, NCOA4, KIR3DL2, SPIB, GAGE2A, SOX5, ESAM, CTBS, RUBCN, KLRK1, IL18BP, PDIA4, PSMC4, GATA3
Column: DataSheet_1.xlsx-Gene_Signature-Unnamed_12
Caption: messenger RNA (mRNA) in the human genome were retrieved from the GENCODE (v19) database (**Supplementary Table 1**)  Click here for additional data file

Genes (44): FOXP1, ELAPOR1, FCRL2, UPP1, DGKI, STAT5A, PTPRB, LILRA5, MNDA, NKG7, IGFBP5, COLEC12, CD52, CSE1L, DNAJB1, EXO1, FPR2, SERTAD2, F13A1, IL23A, PHLDA1, HLA-DOB, IL1RN, S100A4, DLL4, KLRF1, CLEC10A, FYN, NCF1, KIR3DL3, FCRL6, CXCR1, GSTA4, GPR65, HPGDS, ICAM2, IL4R, NCALD, SNURF, NEFL, HES1, ITM2A, ELMOD3, TBC1D5
Column: DataSheet_1.xlsx-Gene_Signature-Unnamed_13
Caption: messenger RNA (mRNA) in the human genome were retrieved from the GENCODE (v19) database (**Supplementary Table 1**)  Click here for additional data file

Genes (44): CLEC4A, EXOC6, GLIPR1, PLA2G4A, MRC1, GEMIN6, MAF, KIT, H1-2, HELLS, CTSK, DPYD, STEAP4, RDX, CD53, IL21R, SPCS3, FRAT2, GLDC, LRBA, RORA, NOL11, FLT3LG, ENTPD5, PRKCQ, SIRPA, FABP4, IL5RA, PDGFRL, KANK2, DCX, TBCD, ILDR1, ADGRF5, STAT5B, KIR3DS1, SIGLEC8, DOK5, HIVEP2, LGALS1, FYB1, ITGAL, FPR1, IL32
Column: DataSheet_1.xlsx-Gene_Signature-Unnamed_14
Caption: messenger RNA (mRNA) in the human genome were retrieved from the GENCODE (v19) database (**Supplementary Table 1**)  Click here for additional data file

Genes (45): GADD45A, GNG7, CCNA1, MS4A6A, LAMP2, KIR2DS1, GPR27, CXCL5, METTL21A, PTGS1, MGAM, ITGAM, TRA, MARCKSL1, LONRF3, SPON2, FPR2, SLC6A4, NTRK1, TLR9, SH2D1A, DPP4, MAGEH1, CSF1R, RAB27B, NAP1L4, IL26, IARS1, RUNX3, HRH4, RRAGD, GZMM, PNOC, CD59, FZD2, P2RY14, LDB3, ERBB3, SPARCL1, TMED2, GNLY, P2RY10, GSS, HNRNPH1, MAPK7
Column: DataSheet_1.xlsx-Gene_Signature-Unnamed_15
Caption: messenger RNA (mRNA) in the human genome were retrieved from the GENCODE (v19) database (**Supplementary Table 1**)  Click here for additional data file

Genes (45): MAPRE3, LILRB5, PMEPA1, ENG, REPS1, DUSP5, SKAP1, MAOB, KIR2DS2, CTSS, DACH1, IFITM2, PELO, PTGS2, SIGIRR, CD6, GZMM, HAPLN3, EZR, MBP, TACSTD2, RBMS3, C5AR2, ITK, F11R, CYBB, G0S2, CD101, KLHL7, SH2D6, RARA, CEACAM8, MRTFB, GSTT1, GPT2, BTNL8, FCRL2, PARVG, EMCN, HLA-DOB, TOGARAM2, LAIR2, NUP107, SP100, INPP4B
Column: DataSheet_1.xlsx-Gene_Signature-Unnamed_16
Caption: messenger RNA (mRNA) in the human genome were retrieved from the GENCODE (v19) database (**Supplementary Table 1**)  Click here for additional data file

Genes (40): CLIC2, PLEK, KLRG1, EGR3, BACH2, SYNM, TRA, IL5RA, TXNIP, CXCR2, MMP15, KIF11, KLF9, INPP5F, KIR2DS5, HLA-DQA1, KRT80, MYO6, PSAP, PHF10, TNIP2, RNASE2, NOS2, HLA-DMB, DNASE2B, GZMA, KLF12, RNF128, MLPH, MCM3AP, ITGB1, ROBO4, GUCA1A, DAPK2, CD68, FCAR, RNF125, SCG2, EGFL6, LIMA1
Column: DataSheet_1.xlsx-Gene_Signature-Unnamed_17
Caption: messenger RNA (mRNA) in the human genome were retrieved from the GENCODE (v19) database (**Supplementary Table 1**)  Click here for additional data file

Genes (40): CAVIN2, LAMC1, MYO7A, IGF1, PILRA, MRC2, LEPROTL1, PNPLA6, CD7, STAP1, GGT1, HSPA4, HS3ST2, ITGB2, MB, ZBTB16, PPP2R5C, ENG, DPP4, MS4A2, NCOR2, SRA1, HPSE, SIGLEC1, CYRIA, PTGER2, ABCA1, TNFRSF10C, GZMH, ADGRE3, KNTC1, EMP1, CR2, KBTBD11, HLA-DPA1, PRSS23, RAB38, TMPRSS3, COX7A2L, MPO
Column: DataSheet_1.xlsx-Gene_Signature-Unnamed_18
Caption: messenger RNA (mRNA) in the human genome were retrieved from the GENCODE (v19) database (**Supplementary Table 1**)  Click here for additional data file

Genes (36): ABCB1, CREB3L4, PLAU, ITGA2B, HBEGF, PASK, NCR1, BASP1, HSPB6, LRRC32, CD96, TEK, PTGIR, MAP3K1, KCNH2, TCL1A, TRAT1, HLA-DPB1, RPA1, TNFRSF6B, MICAL2, TAGAP, LIME1, FASLG, FDX1, LMAN2L, LCORL, TMBIM6, MS4A2, GATA3, SIGLEC14, KLF5, TNFRSF11A, PTGES2, GZMK, NUF2
Column: DataSheet_1.xlsx-Gene_Signature-Unnamed_19
Caption: messenger RNA (mRNA) in the human genome were retrieved from the GENCODE (v19) database (**Supplementary Table 1**)  Click here for additional data file

Genes (35): FN1, SEC24C, PQBP1, PDLIM4, IFNG, AKNA, NR0B1, LMNB1, S1PR1, IFI16, ISM2, FCGR1A, ST8SIA4, CSF3R, IL2RB, PRC1, MC5R, NEIL3, CXCR2, ZCCHC2, CFHR3, BIRC5, LSP1, GABARAP, MMP12, S100A8, IGSF6, KMT2A, SIGLEC6, ADAMTS12, PDCD1, KAT6A, TREM1, CSF1, TOX4
Column: DataSheet_1.xlsx-Gene_Signature-Unnamed_20
Caption: messenger RNA (mRNA) in the human genome were retrieved from the GENCODE (v19) database (**Supplementary Table 1**)  Click here for additional data file

Genes (33): MICA, UBA52, KCNJ15, TREML1, A2M, FN1, ARHGAP25, S100A9, CHRM3, CDC25C, TAL1, TEX264, ITIH2, IL12RB2, ANK1, LCK, PPM1H, POMT1, SLC25A12, NDUFB9, GM2A, PHEX, STAB1, CSNK2A2, HK3, GPX1, PRX, LIME1, MYO15B, PF4, PSAT1, SLC18A2, MS4A6A
Column: DataSheet_1.xlsx-Gene_Signature-Unnamed_21
Caption: messenger RNA (mRNA) in the human genome were retrieved from the GENCODE (v19) database (**Supplementary Table 1**)  Click here for additional data file

Genes (34): RGS1, RHOA, PPP1R2, PKM, PMCH, CSTA, LILRB2, MPZL1, ULBP1, KRT23, CLEC7A, IGL, NCAM1, NUDT9, IL22, IKZF1, FSTL1, MPL, SRSF10, LTK, PRG2, CCL21, PTPN13, AMPD2, NEFL, ANKRD22, CDC7, TFEC, VNN1, JAM2, RCOR3, PSMD4, KDM4C, GPC4
Column: DataSheet_1.xlsx-Gene_Signature-Unnamed_22
Caption: messenger RNA (mRNA) in the human genome were retrieved from the GENCODE (v19) database (**Supplementary Table 1**)  Click here for additional data file

Genes (30): PTGIS, NKG7, CD27, NFKBIA, CSTB, MGAM, CENPF, SLC25A37, CLTB, FABP1, COL15A1, PDXK, NCR2, TRA, KIR2DS4, TIPIN, PTGS1, RNASE2, RTKN2, PVALB, B3GALT2, LRP8, ANOS1, SFXN3, PRF1, PROK2, FES, FUCA1, COL23A1, NFATC3
Column: DataSheet_1.xlsx-Gene_Signature-Unnamed_23
Caption: messenger RNA (mRNA) in the human genome were retrieved from the GENCODE (v19) database (**Supplementary Table 1**)  Click here for additional data file

Genes (32): SLC39A14, RRP12, PIK3IP1, CXCR6, SIRPG, SH3TC1, MME, CD38, NRP1, GBP3, MEF2C, PECAM1, KIRREL3, MARCO, C1orf162, PRR5, SCG2, PCM1, SGMS1, RALB, CAMTA1, CTPS1, FABP5, PPARG, LRRN3, SETD7, NPL, TNFSF14, COL4A4, TPK1, SAMSN1, UBE2L3
Column: DataSheet_1.xlsx-Gene_Signature-Unnamed_24
Caption: messenger RNA (mRNA) in the human genome were retrieved from the GENCODE (v19) database (**Supplementary Table 1**)  Click here for additional data file

Genes (31): RETNLB, MICAL3, SIGLEC6, PTRH2, YME1L1, FADD, RBM3, SMAD2, CTSD, PREP, LTA, SIAH1, GLS2, SIRPG, SMAD4, ME1, TREML4, CCR9, COL5A3, PCNX1, PDE4B, SIK1, FZD2, SLC30A5, DHFR, SELL, SDCBP, CLEC17A, UQCRB, PDCD1LG2, CALCRL
Column: DataSheet_1.xlsx-Gene_Signature-Unnamed_25
Caption: messenger RNA (mRNA) in the human genome were retrieved from the GENCODE (v19) database (**Supplementary Table 1**)  Click here for additional data file

Genes (29): SLC18A2, SGCB, SLC7A10, NFATC2IP, VNN2, TRAT1, CD40, PPP4R3A, CLEC9A, FST, USP9Y, TIMM13, PDCD6, RNF141, GRB2, GASK1B, CLEC3B, RAP1GAP, SMPD3, TRIB2, DAB1, MS4A4A, STX4, EVI5, SNRPD1, MS4A1, SF1, MFAP3L, S100A12
Column: DataSheet_1.xlsx-Gene_Signature-Unnamed_26
Caption: messenger RNA (mRNA) in the human genome were retrieved from the GENCODE (v19) database (**Supplementary Table 1**)  Click here for additional data file

Genes (26): OSBPL10, XPO6, GSTA4, PRDX1, GATA2, SYNGR3, PTGDR2, SLC26A6, TRADD, SEC14L1, LST1, MSR1, MICB, PLVAP, PHC3, SIGLEC5, SLC24A3, DLEU7, SRSF7, MINPP1, WIPF1, WDHD1, SMAD1, SPN, HNMT, SYNJ1
Column: DataSheet_1.xlsx-Gene_Signature-Unnamed_27
Caption: messenger RNA (mRNA) in the human genome were retrieved from the GENCODE (v19) database (**Supplementary Table 1**)  Click here for additional data file

Genes (25): SLC22A4, SLC7A8, HELLS, GMPR, DOC2B, ZCRB1, TGIF1, SLC15A3, RAE1, TBXA2R, VIM, MSRB1, KIR2DL1, RPS24, PNOC, CLEC4C, ZBTB32, BCL2, RGS5, ST8SIA1, TAL1, SLC16A7, PCOLCE2, POLR2J2, IFT80
Column: DataSheet_1.xlsx-Gene_Signature-Unnamed_28
Caption: messenger RNA (mRNA) in the human genome were retrieved from the GENCODE (v19) database (**Supplementary Table 1**)  Click here for additional data file

Genes (22): TBCC, PSPC1, KIR2DL3, QRSL1, CD4, TNFAIP2, TCTN2, SYT17, PTGDS, SLC25A37, CDC5L, EMP1, RPS7, THBS1, IL26, TPSAB1, HDC, EMP3, XRCC6, RAET1E, STK39, LRRC32
Column: DataSheet_1.xlsx-Gene_Signature-Unnamed_29
Caption: messenger RNA (mRNA) in the human genome were retrieved from the GENCODE (v19) database (**Supplementary Table 1**)  Click here for additional data file

Genes (21): F12, TPSB2, CD300LF, SIGLEC7, SCN3A, RAI14, NME8, TECPR2, HEY1, THADA, THBS4, TACSTD2, FGF18, RPS9, LAIR2, UBD, REPS1, TINAGL1, THUMPD1, EBF1, KIR3DL1
Column: DataSheet_1.xlsx-Gene_Signature-Unnamed_30
Caption: messenger RNA (mRNA) in the human genome were retrieved from the GENCODE (v19) database (**Supplementary Table 1**)  Click here for additional data file

Genes (20): VWA5A, TOX, ACTR3, KIR3DL2, ADCY4, DBNL, TIPARP, TRPV6, SLC15A2, FURIN, TMC6, ABTB1, TNFRSF10C, SIGLEC9, FRMD4A, HOXA1, DCSTAMP, SCARB2, FUT5, RPP38
Column: DataSheet_1.xlsx-Gene_Signature-Unnamed_31
Caption: messenger RNA (mRNA) in the human genome were retrieved from the GENCODE (v19) database (**Supplementary Table 1**)  Click here for additional data file

Genes (18): CCL13, TSHR, XCL1, GAB3, TSC22D3, TKTL1, ACVRL1, TYRO3, SPIB, CRYBB1, NCR1, FZR1, SLC7A6, KLHL21, VASH1, HS2ST1, SCG5, RAB1A
Column: DataSheet_1.xlsx-Gene_Signature-Unnamed_32
Caption: messenger RNA (mRNA) in the human genome were retrieved from the GENCODE (v19) database (**Supplementary Table 1**)  Click here for additional data file

Genes (14): SGMS1, CHST12, ADGRA2, VAMP2, ZNF764, HRH1, HS3ST1, GATM, FOSL1, SLA, PHRF1, XCL2, TCL1A, SNRPN
Column: DataSheet_1.xlsx-Gene_Signature-Unnamed_33
Caption: messenger RNA (mRNA) in the human genome were retrieved from the GENCODE (v19) database (**Supplementary Table 1**)  Click here for additional data file

Paper: PMC8450584 (part 1 of 2)
